Paper: PMC10628246
Gene lists read by software from the paper's tables and supplementary files (Rummagene). Names were converted to human gene symbols, whatever the organism studied; row order is not kept.

Column: 41598_2023_45883_MOESM6_ESM.xlsx-Sheet1-Table_S5_1036_IR_phenotype-related_DEGs
Caption: of each IR pattern, we obtained 1036 IR phenotype-related DEGs through DESeq analysis (Table **S5**)  Supplementary Table S5
Genes (1028): IRAK3, TSEN54, INPP4B, SASH1, MAP9, HSD3B7, CAMK4, SARM1, CITED4, CAMK2N1, WNT1, HK3, CDO1, AZU1, RABGEF1, ITGA9, THEMIS, HPN, ABCC11, CD247, NEO1, CD207, GNLY, PGLYRP1, SLC26A8, DUSP2, ZNF608, KCNK10, SUSD4, LEF1, FPR3, EMILIN3, CD300E, CKAP4, FAR2, ADGRD1, TLN2, TSKS, SGCD, STBD1, SMKR1, KLRF1, SEPTIN1, ULK2, TIFA, TBC1D8, C1orf226, B4GALT5, NMNAT2, AMPH, AFF2, SLPI, ZNF549, TMEM244, HLA-DPB1, CD3G, RPH3A, SYCE3, SYN2, DPPA2, FLOT1, COL9A3, MAP2K6, MYO10, NLRP6, IFFO2, GPR143, ITIH1, ITPR3, FAM170B, NOS1AP, BTBD19, GYG1, TMEM92, TNFAIP6, CSGALNACT1, PLEKHA1, IRS2, SEC14L2, CBS, CPAMD8, MAOA, NAV2, ABCA13, HYAL3, LRRC36, CYP2U1, IL24, GCA, IL2RB, CD8B, SEPTIN8, ABCD2, LYNX1, ZNF660-ZNF197, CD8A, ETS2, ZNF365, AGFG1, PDE2A, ELANE, DBH, CYP26A1, OSBPL1A, TEAD3, NPTX1, PPEF1, MANSC1, ROR1, SP6, KIF26B, PTH2R, SDHAF3, SALL2, FERMT2, KCNK5, RAB3IL1, IPO11, IFITM2, ZFYVE28, PRLR, TIAM1, FHIT, KIR2DL3, CYSTM1, COL5A3, SAMD3, PSTPIP2, MARCHF3, MYRFL, BTNL9, HTRA3, IL7R, AKR1C2, GPRASP2, CD4, TIFAB, SAMD10, MID2, TACSTD2, GSN, NEFL, SBK1, EFCAB12, SPATC1, CSF1R, CCDC17, CFAP45, CD244, CEACAM8, ADAMTS5, PKP2, FLOT2, NNMT, MCEMP1, SNX3, KBTBD7, ZSCAN23, KLRC4, ASPH, LY96, ADGRG2, FSTL4, SHROOM4, MAN1C1, SPON1, DYRK2, PPP4R2, ZBTB46, EXOC6, ERLIN1, ARHGEF40, C3orf18, SOCS1, TRAF5, MTUS1, COL1A1, KIF1B, FCER1A, RNF144B, GATA3, SHD, SACS, ATP1A3, PCSK9, ZNF287, LRG1, CDADC1, FAM170A, IL36R, EPAS1, DYNLT5, GSTM5, GCKR, OLFM4, SERPINB10, NRCAM, GRINA, ZNF443, TSC22D3, PRRT4, CHD6, ASPRV1, B3GALT2, ERBB2, FAM89A, CXCR5, DEPDC1, CRACR2B, IFNG, EFEMP2, RCAN3, HEATR9, PLIN5, RAB13, RLN3, GZMH, ANKRD22, OLAH, LRATD2, ANKRD29, CD163L1, NRP2, TDRD6, GCSAM, CAMK2D, NTSR1, CDHR2, ST3GAL4, MSL3, HDC, OSM, TEF, DIP2C, LRFN3, CENPA, ISM1, PLP2, INHBA, SLC27A2, HAPLN3, CPA3, PADI4, CLEC4E, CST7, LOC102723475, RSPO2, ATP6V1C1, MMP25, FHAD1, FGFBP2, FMNL3, PYGL, KCNH7, TPPP3, PKIB, DNTT, NCR3, FBXL16, SLCO4A1, PTPN13, CPXM2, IDNK, CXCL16, ELOVL4, TGM3, GLDN, ZNF30, NFATC2, GIMAP5, PTGFRN, COL26A1, SLC4A3, CCR7, SDS, BFSP1, SEZ6L, INHBB, CACNA2D3, SLC12A3, BACH2, GRIK5, IL18RAP, RTL5, HBQ1, MYO1B, MS4A3, PHTF1, S100A12, ZBTB16, SHROOM2, SLC17A3, ADAM23, HLF, SERF1B, B4GALT4, CD5, ENHO, LGR6, UPK3A, ERG, REEP2, GPRASP1, BSND, RORC, PRDM5, TPK1, HPD, KLHDC8A, PAX5, NTRK3, ZNF438, NSG1, PCNX2, MMP27, RNASE3, CEACAM1, KLHL3, TMEM140, TENM1, KCNJ15, ZNF831, ARID5A, PLCH2, NSG2, MED12L, RAI2, KCNG1, ALOX5AP, TESPA1, CD63, TMEM8B, CD40LG, ADAMTS10, ZNF469, TMIE, ZNF541, HROB, CRISP2, PLD4, LCK, EPHA4, CYYR1, MKNK1, LYG2, BMP2, MYBPHL, UBASH3A, GCNT4, ATP2C2, XCL2, TAFA2, ARL4C, FCRL3, COL6A1, HLX, NLRC3, CRTAM, PLA2G7, AXIN2, CNTNAP3, KRT5, PECR, RNF175, ARFGEF3, FASLG, RALB, GRAPL, SLC31A2, WNT10B, ANK3, VXN, NRP1, MACROD2, DEFA4, MLNR, UNC5A, CRISP3, SLC5A9, HLA-DPA1, ZFP37, NECTIN3, GADD45A, EVL, PLCG1, IL1R2, SHOX2, TTC16, PRDM11, KLRK1, TRIB2, TNFRSF25, GZMA, ARPIN, NR1D2, ZNF683, PTPRR, AREG, MORC4, NDRG2, SPAG4, CDC50B, HYCC2, AGAP1, CEBPE, TMC5, ITGA7, KCNA6, NFKBIA, CEACAM6, RNF157, NR4A1, DNAH10, IL1R1, TSPAN2, DYNC2H1, NRN1, COL7A1, TGFBR3, SLC2A3, FPR1, LHX4, HLA-DQA1, IL21R, TP53I3, DAW1, ZXDA, TGFBI, DENND11, POR, OLFM1, VPS9D1, ZNF827, NOG, SCRG1, FBLN2, MINDY4B, ADGRG3, IGFBP3, PGS1, RASGEF1A, TLCD4, PLCXD2, GPR68, KCNQ3, AIM2, ANTXRL, STAB2, CEACAM21, KCNE1, KIR3DL1, NCALD, MYBPC1, FAM228B, OPLAH, ETNK2, IKZF2, ECRG4, ANKS6, TLE2, STARD9, NFIB, ECSCR, SKAP1, GPR141, RSPH14, MAL, MCOLN3, NR3C2, C11orf91, ARHGAP22, MAP1LC3B2, KCNMA1, TTC24, WNT7A, ABCB1, TSPO, FAM110B, CILP2, PFKFB3, ITK, GOLGA7B, RORA, CYSLTR2, FSIP2, TNK1, LAMB1, ZDHHC19, SH2D1A, GMFG, DZIP1L, MCOLN2, RAB20, S100P, IL4I1, MYBL1, JAKMIP2, HPCAL4, RTL6, FCAR, EPCAM, APMAP, ACVR1C, TPST1, CNTNAP3B, ATP11B, OVCH1, TC2N, MRAS, MEIKIN, ARK2C, CCDC136, FCGBP, SLC37A3, RAB19, KLRC4-KLRK1, CLRN1, TMEM169, SAMD14, FKBP9, F12, TCF7, MS4A2, DYSF, MUSTN1, INAVA, FCGR1A, COL9A2, RAB43, CD3D, DHRS9, SDK1, UGT2B11, IL33R, FAM47E, CUX2, GJB6, CCR8, TMEM54, EPB41L2, CD177, SAMD15, ALPL, SCN9A, GNG10, LTB4R, PEAK3, SOX6, NR2E1, MAGEE1, BPI, TRIM49D1, ZCCHC18, MBOAT2, NSUN7, ST6GALNAC3, SYTL2, FAM241B, CNTNAP2, SLC28A3, GALNT14, DAGLA, CMKLR1, JDP2, ST8SIA1, CSNK1A1L, GZMK, PDGFRB, SFRP1, UGCG, CDK20, CLEC4D, CTNND1, VSIG4, DGKH, B3GAT1, PI16, ECHDC3, MGAM, BASP1, SIRT5, SULT1B1, CHDH, KIR2DL1, KL, EOMES, HSPA1B, RAPH1, PLXDC1, SCG2, POTEE, ARLN, NAP1L2, KCNJ2, CHRNA2, ARMH2, RTKN2, ME3, FAM47E-STBD1, CORIN, DOCK10, SPOCK2, ACVR2B, FOXO3B, DTHD1, SCN5A, ANKRD2, KCNE5, PTCH1, SLC4A7, FAT4, HIVEP3, FLT3LG, PLEKHG4, ZNF853, CACNA1E, PATJ, CYP1A1, ENPP5, SERPINB1, ACSL1, PEX11G, IL1RAP, CCNA1, SLC46A1, LIMCH1, CDK18, CLEC4F, RNF10, LTBP3, NECAB1, CEACAM4, LRRC66, RBM11, FSBP, TMEM86A, NUDT16, PAGE5, PTGDR, ABLIM1, PER1, YOD1, TAS2R40, TIGIT, TMED8, SLC4A4, ACE, DPP4, FOXP3, PFKFB2, OBSCN, TLR2, CEBPB, FBXO6, DNAI2, KLRC3, FABP4, CCDC152, IL18R1, KBTBD6, AANAT, MTCL3, MRNIP, KIF21A, CA11, NPAS2, SYN3, PRSS35, ZSWIM5, PTX3, AOX1, NRIP2, RCVRN, S100A9, XCL1, CD96, CRIM1, EXOSC4, AGTRAP, METTL9, CD163, ANO9, IDI1, PGD, TMEM45A, EEIG1, CSGALNACT2, IGFBP4, MUC1, DPEP1, ENG, CCNI2, SLC11A1, HGF, TLR5, LPA, SORT1, SPIN3, ALOX15B, S100A11, HHAT, SRPK1, ADCY9, ARG1, CIITA, TIMP3, ZNF540, ATP9A, MMP9, GPRC5B, WFDC1, MACIR, SLC68A1, MXRA7, ZNF703, CARMIL2, RCAN2, TMEM217, CTSG, CD2, PCOLCE2, NME8, ATP10A, ALPK2, LILRA5, CNGA4, H2AC7, LRRN3, NPTXR, MYEF2, KLF5, LIFR, ADAM12, UGT2A2, DHRS13, PDYN, TBX21, FCRL6, NMT2, NYAP1, CCDC71L, VNN1, PCBP4, KLHL8, BCAT1, DLG3, KCNC3, AHNAK, TAFA1, MMP8, MAPK14, CYP2S1, TGM5, PLEKHB1, TBC1D4, FGFRL1, HEG1, ZNF354C, UPP1, CD24, ACVR2A, CASP5, SPINK8, P2RY10, DUSP4, ZDBF2, LAMA2, HLA-DOA, RGL4, STOM, CD59, ABHD5, NMUR1, MSRB1, CDCA7L, BCL9L, ZAP70, EPHA1, FHIP1A, ITPKC, PXYLP1, CCL20, LARGE2, DDAH2, RMI2, EDARADD, CD55, ZDHHC1, BMX, GRB10, TRIM51, IQGAP3, GPR174, TLR7, IL9R, IL32, COL17A1, CHIT1, FAM153A, SLC22A14, DEFA5, S1PR5, LTF, FFAR3, M1AP, CC2D2B, GBA1, ZNF239, ADAMTS2, TRABD2A, NELL2, P4HA2, GPR84, ROPN1L, SFRP5, ST6GALNAC1, IL4R, OTUD7A, PASK, SLC4A9, ARMC12, EML5, RBM20, RFX2, ST8SIA5, NQO2, SIRPG, PLIN4, SH2D1B, DNAH6, TMEM52B, LLGL2, PCBP3, CCR5, OR2B11, SLC29A2, PPP2R2B, IKZF3, IER3, MARCHF10, HMGB2, CX3CR1, FOXC1, ABLIM2, LHX1, OR52L1, IGSF10, CNIH4, DEFA3, DST, MPO, GADD45G, GPR160, SERINC2, PID1, GADD45B, CDKN2D, ANO10, AMIGO1, KLF14, PTPN4, DACH1, PHLDB2, LCE5A, SLA, ST3GAL5, CD160, FCER1G, SH3GLB1, SLC51A, CD274, HBE1, SORBS3, CLEC10A, SOX13, MYBPC3, NFE2, ARHGEF10L, FAAH2, DAAM2, ST20-MTHFS, NCR3LG1, RASL11A, GNA14, DRC2, ACSS3, IRX3, SMIM34, GPRIN3, SIPA1L2, HS3ST3B1, SLC2A5, TRIM2, FGF9, ANXA1, BCL11B, PRUNE2, DRC11, LY9, TXN, VPREB3, LCN2, ADGRG1, AUTS2, EDAR, BICDL1, SAMSN1, FRMPD3, COL6A2, ID1, KLRC1, PYHIN1, RAB36, CCDC141, GCLM, KIAA1671, LRRN1, XPNPEP2, PCDHGB5, NLRC4, TPBGL, TRNP1, ZNF573, WNK4, C3AR1, TRIM64B, LOXL1, CARD11, NOXRED1, DNAI3, CFAP126, CD3E, AKR1C1, HLA-DRB3, ADM, IRF2BPL, HRH2, BCL2, ZNF883, ROM1, SEZ6, FKBP5, SLC4A10, TMIGD3, TEX2, LRRC70, CACNA2D2, KLF12, CD28, PDSS1, GAS7, KLRB1, DCHS1, CEBPD, TDRD9, NEURL1, MEDAG, GABRR2, SLFN12L, PRSS23, SMAP2, SH2D4B, TCN1, NT5E, PHF24, IFITM1, LDHA, ZXDB, DNAH17, ANXA3, CD248, CYGB, FAM107A, GPR18, GBP6, CA4, RYR1, BCL2A1, SLC1A3, PRSS36, ALS2CL, DKK3, MYCL, DLL1, TGFB3, FAM169A, HPGD, S100A8, AK5, CAND2, PRL, CATSPERB, TTYH2, KREMEN1, CD6, CDK5RAP2, MTARC1, SLC22A4, SAP30, SORCS3, CA12, FGF13, CARNS1, CD1C, TCEA3, BCL2L15, LY6G6C, PHC2, SLC16A3, AKAP12, CHIC1, DOC2B, HAUS4, TRAT1, NTN4, AMOT, CHPT1, SRGN, APBB2, PXT1, IGSF9B, KLHL2, RASGRP1, RASGRF2, SPNS2, LBH, KLRG1, AUNIP

Column: 41598_2023_45883_MOESM4_ESM.xlsx-Sheet1-Table_S3_Primer_sequences_used_for_real-time_PCR
Caption: China on LightCycler96 (Roche, Switzerland). The real-time PCR primers are listed in Supplementary Table **S3**  Supplementary Table S3
Genes (10): CLEC10A, EPAS1, FCER1A, SCN5A, RSPO2, PTH2R, TMEM92, CYSTM1, SEZ6L, TMEM52B

Column: 41598_2023_45883_MOESM5_ESM.xlsx-antiviral_innate_immune_respons-GO_0140374
Caption: on the DEGs between two IR patterns belonging to the GO:0140374 annotations (http://geneontology.org, Table **S4**)  Supplementary Table S4
Genes (61): UBE2W, IFIT2, SENP7, IFNL3, AKAP1, USP44, MORC3, RIGI, NLRP6, USP20, UBE2N, SLC52A3, DHX16, MX1, NLRP1, CXCL10, PHB1, IRF3, NMB, MBL2, NCK1, NMBR, OAS1, DHX58, TBK1, REL, ZDHHC11, TNF, HCFC2, MARCHF2, DHX15, CARD8, USP18, ZDHHC1, EIF2AK2, IFIH1, PDE12, CD44, IFIT1, IRF7, TRIM65, ZBP1, IFIT3, TRIM25, IRF1, TRAF6, CLPB, RNF135, ATAD3A, TRIM6, PHB2, TRIM31, IFNG, TRAF3IP3, TRIM7, STING1, IFNA1, DUS2, IRF2, IFNB1, MAVS

Column: 41598_2023_Article_45883.nxml--Gene1
Caption: first conducted correlation analysis to identify the interaction patterns of these IRs in the GSE**1**  List of immune inhibitory receptors with correlation coefficients ≥ 0.800 and their predominant colocalization on immune cellsCD33HAVCR2LILRB1KLRB1CD5CD244CD160KLRG1CD22
Genes (9): HAVCR2, LILRB1, KLRC1, TIGIT, KLRB1, KLRG1, CD244, LILRB4, CD72

Column: 41598_2023_Article_45883.nxml--Gene2
Genes (9): KLRB1, CD22, LILRB1, CD244, HAVCR2, CD160, CD5, CD33, KLRG1
